Paper: PMC10311902
Gene lists read by software from the paper's tables and supplementary files (Rummagene). Names were converted to human gene symbols, whatever the organism studied; row order is not kept.

Column: 12920_2023_1584_MOESM1_ESM.pdf-0-Associated_gene
Caption: **I**  Additional file 1: Supplementary Material I. shows the methodology employed for PRS analysis. Supplementary Material II. Included Variants. Supplementary Material III. Distributions of PRS. Supplementary Material IV. Mean Allele Frequencies
Genes (9): ABO ACE2 DPP9 EFNA1 HLA-DPB1 NXPE3 OAS1 PLEKHA4 SLC6A20

Column: 12920_2023_1584_MOESM1_ESM.pdf-1-LZTFL1
Genes (13): ABO CCHCR1 DPP9 ELF5 FBRSL1 IFNAR2 LINC02210-CRHR1 MUC5B NR1H2 SFTPD SLC22A31 THBS3 TYK2
